Paper: PMC9006275 (part 1 of 2)
Gene lists read by software from the paper's tables and supplementary files (Rummagene). Names were converted to human gene symbols, whatever the organism studied; row order is not kept.

Column: advancesADV2021004571-suppl4.xlsx-all_sig_symbols_JCEC-Symbol_upper
Caption: Click here for additional data file
Genes (1007): AAK1 AAMP AARSD1 ABCA13 ABCC1 ABHD14A ABI1 ACIN1 ACP3 ACTR6 ADAM15 ADAMTS10 ADAR ADAT1 ADCY7 ADPGK AFTPH AGAP3 AGER AGFG1 AGTPBP1 AHDC1 AKAP9 AKTIP ALCAM ALG12 ALKBH7 ALS2CL AMZ2 ANKHD1 ANKRD11 ANKRD24 ANKRD27 ANKS3 ANO8 ANXA3 AP2M1 AP3M1 AP3S2 APAF1 APEX1 APH1B APOBR APOE APP APRT ARAF ARFGAP1 ARFIP1 ARFRP1 ARHGAP1 ARHGAP19 ARHGAP4 ARHGAP9 ARHGEF1 ARHGEF11 ARID5A ARL5C ARMCX1 ARRB1 ARRDC3 ARSK ASPSCR1 ASXL2 ATE1 ATF2 ATG4C ATP2A2 ATP8A1 ATP9B ATPAF1 ATPSCKMT ATRX AUTS2 AVL9 B3GALNT2 B4GALNT1 B4GALT4 B4GALT6 B4GALT7 BAG1 BANP BAZ2B BBX BCO2 BCOR BIN1 BIN2 BIN3 BIRC2 BIRC3 BLVRA BNIP1 BORA BPTF BRD1 BRD4 BRD8 BROX BRPF3 BSCL2 C2CD5 CAB39L CACNB1 CALU CAMTA1 CAPN10 CARF CARS1 CARS2 CASD1 CASK CAST CBARP CBL CCDC122 CCDC142 CCDC167 CCDC171 CCDC18 CCDC34 CCDC66 CCDC77 CCDC88A CCDC97 CCM2 CCNH CCNL1 CCP110 CCZ1 CD46 CDC37L1 CDC7 CDH23 CDK11B CDK12 CDK19 CDK8 CELF1 CELF2 CENPA CENPT CENPU CENPX CEP164 CEP295 CEP78 CEP95 CFAP20 CHCHD5 CHD1L CHD8 CHD9 CHID1 CHKA CHMP3 CHPT1 CHTOP CIPC CISH CLASP2 CLASRP CLCC1 CLCN3 CLEC12A CLEC4E CLINT1 CLK1 CLK4 CLN6 CLPTM1 CNOT2 CNOT7 CNTNAP1 COG1 COMMD10 COMMD9 COPA COPS7B CRACR2A CRAT CREB1 CRTC1 CRTC2 CSF2RB CSN2 CSNK1G1 CTC1 CTSO CUEDC2 CYB561D1 CYB561D2 CYSLTR1 CYTH4 DAP3 DBR1 DCAF11 DCAF6 DCP1A DDB1 DDB2 DDHD1 DDI2 DDX24 DDX50 DENND1A DENND1B DEPDC1B DEPDC5 DGKD DHX30 DKC1 DLEC1 DLGAP4 DMAC2 DMTF1 DNAI4 DNAJB2 DNAJB6 DNAJC11 DNAJC13 DNAJC18 DNAJC27 DNAJC5 DNASE2 DNHD1 DNM1L DNM2 DOCK8 DPP7 DPY19L4 DTX3 DUS2 DVL1 DYNLT2B ECHDC2 ECM1 EDC3 EDEM3 EED EEF1AKMT2 EHMT1 EHMT2 EIF2AK4 EIF4H EIF5A EIPR1 ELF2 ELMOD3 ELP2 EME1 EML2 EML4 EML5 EMSY ENOX2 EPB41L2 ERBIN ERC1 ERCC5 ERCC6 ERCC6L2 ERP44 ETFBKMT EWSR1 EXD1 EXO1 EXOC1 EXOSC7 EXT2 EZH2 F10 FAAP100 FADS2 FAF2 FAM13B FAM168B FAM185A FAM53A FANCA FANCC FANCD2 FANCE FANCG FBF1 FBXO34 FBXO44 FBXW5 FCHSD2 FDXACB1 FGD4 FIBP FIP1L1 FKBP1A FKBP4 FLAD1 FLCN FLNA FLOT2 FLT3LG FMNL3 FOCAD FUOM FUT8 FXYD5 G3BP2 GAB3 GAK GALC GALNS GATAD2B GEMIN8 GGA2 GGCT GGCX GIGYF2 GIT2 GLB1 GLB1L GLS GNAI2 GNAS GNE GNL3 GNPAT GOLGA2 GOLGA4 GOLT1B GORAB GPATCH4 GPN3 GPR141 GPR180 GRAMD1A GRIPAP1 GSTM1 GSTZ1 GTF2A2 GTF2I GTF2IRD2 GTPBP3 HABP4 HAGHL HAUS2 HAUS5 HAUS8 HDAC11 HELZ HERC2 HERC4 HINFP HIRA HLTF HMBOX1 HMGXB4 HNRNPA1 HNRNPA2B1 HNRNPC HNRNPD HNRNPDL HNRNPH2 HNRNPH3 HNRNPM HP1BP3 HPS3 HSD17B4 HSD17B8 HSDL2 HSF2 HTRA2 HUWE1 IFFO1 IFT172 IFT54 IKZF4 IL15RA IL17RA IL36R IL3RA IL4R IL7 IMMT INTS4 IP6K2 IPMK IRAG2 IRF7 ITFG2 ITGB2 IVNS1ABP JMJD6 JMJD7 KANSL2 KCNAB2 KCNC3 KCTD17 KCTD2 KCTD20 KCTD3 KDM6A KDM6B KIF21B KIF24 KIF9 KLHDC4 KLHL18 KLHL2 KMT2C KMT2E KMT5B KNL1 KRIT1 KTN1 KYAT1 L3MBTL3 LAIR1 LARP1B LAT2 LBR LCMT1 LCORL LEKR1 LETMD1 LIME1 LINS1 LIX1L LMBR1 LPIN1 LRCH3 LRRC20 LRRC27 LRRC40 LSM14A LSM3 LUC7L2 LY6E LY96 LYPLA1 LZTFL1 MACF1 MAD1L1 MAD2L2 MAMDC4 MAN1C1 MAP2K4 MAP3K3 MAP4K3 MAPDA MAPK8IP3 MAPK9 MAPKAPK3 MAPKBP1 MAST3 MBD1 MBNL1 MBTD1 MBTPS1 MCEE MCPH1 MDM4 MED15 MEF2D MEFV MELK MEMO1 METAP1D METTL14 METTL25B METTL8 MGA MGMT MIA2 MIA3 MICAL1 MIDEAS MIGA2 MILR1 MINDY3 MIOS MIS18BP1 MLLT10 MLXIPL MLYCD MNMIP1 MOCS2 MOSPD2 MPHOSPH10 MPRIP MPV17 MRGBP MROH1 MRPL10 MRPL33 MRPL45 MRPS18B MRPS5 MS4A2 MSH5 MSI2 MSL3 MTA1 MTDH MTERF2 MTF2 MTMR14 MTMR6 MUC13 MUS81 MUTYH MVB12A MVD MYL10 MYNN MYO1G N4BP1 N4BP2 NAA10 NAA16 NAA20 NADSYN1 NAPG NARS2 NBR1 NCKIPSD NCOA2 NCOA7 NCOR1 NDFIP2 NDUFAF5 NDUFS1 NDUFV3 NEK1 NELFE NFATC2IP NFYA NGLY1 NHSL2 NIPA2 NKIRAS1 NKTR NLE1 NLRC5 NMD3 NMI NMT2 NOL11 NONO NOP58 NPM1 NR2C2 NRG4 NSD1 NSD2 NSUN3 NT5C NUBP1 NUDT7 NUDT9 NUMA1 NUP58 ODAD1 ODAD4 ODF2 ODF2L OGA OMA1 OPA1 ORC5 ORC6 OSBPL2 OSBPL3 OSBPL8 OSCP1 OSGEP OTUB2 OTUD6B OVGP1 PABIR2 PABPC4 PAF1 PALM PAM PAN3 PANK2 PANK4 PAPSS1 PARL PARP16 PARP6 PAXIP1 PBRM1 PCBP4 PCGF2 PCM1 PCNX1 PCYOX1 PDE4A PDE7A PDS5A PDSS1 PELI2 PEMT PGAP2 PGD PHC1 PHC3 PHF12 PHF20 PHF21A PHF3 PHF6 PHKB PHPT1 PI4KB PICALM PIEZO1 PIGA PIGQ PIGX PIP4K2A PIP5K1C PISD PLA2G15 PLCB2 PLD3 PLEKHG3 PLEKHJ1 PLEKHM1 PLEKHM2 PMS2 PNKP POC5 POLH POLI POLK POMGNT1 PORCN PPCDC PPHLN1 PPIG PPP1R12C PPP5C PPP6R1 PRDM10 PRDM2 PRIMPOL PRKAG2 PRKAR2B PRKCSH PRMT2 PROM1 PROSER3 PRPF40B PRPSAP2 PRRG1 PSMD1 PSMD2 PSMD9 PTAR1 PTBP2 PTCD3 PTER PTPN3 PTPRS PTS PUM2 PWWP2A PXK PXYLP1 PYGB QPCTL R3HDM2 RAB27A RAD52 RAD54B RAD54L RAI1 RALB RALGAPA1 RALGPS1 RANBP9 RAP1GDS1 RASA2 RASSF2 RB1CC1 RBM10 RBM25 RBM34 RBM41 RBM6 RBM7 RBPMS RC3H2 RCC1L RDH13 RELL2 RER1 REXO4 REXO5 RFFL RFT1 RGS18 RHBDD3 RHNO1 RHOT1 RHOT2 RIC8B RIT1 RMP64 RNASEH2B RNF111 RNF126 RNF13 RNF138 RNF14 RNF141 RNF149 RNF185 RNF214 RNF44 RNPEP RNPS1 RPGR RPL12 RPL21 RPL23 RPS6 RPS6KB1 RPUSD1 RREB1 RSRC1 RSRC2 RSU1 RTN4IP1 RUNX1 S100PBP SAFB2 SAMHD1 SAPCD2 SASS6 SAXO6 SBNO1 SBNO2 SCARB1 SCLY SCMH1 SEC22A SEC22C SEC24B SEC31A SEL1L SELENOI SELL SENP1 SENP2 SENP6 SENP7 SENP8 SETD2 SETD3 SETD5 SETX SH2B1 SH2D5 SH3TC1 SHCBP1L SHLD2 SIDT2 SIL1 SIN3A SINHCAF SIRT3 SKI SLC10A3 SLC12A7 SLC13A2 SLC15A4 SLC22A5 SLC25A13 SLC25A22 SLC25A26 SLC25A35 SLC25A37 SLC25A39 SLC29A1 SLC2A8 SLC30A6 SLC30A9 SLC35D4 SLC38A10 SLC38A6 SLC39A11 SLC66A3 SLC75A1 SLC7A1 SLC7A4 SLCO4A1 SLTM SLU7 SLX4IP SMG5 SMG7 SMIM19 SMPD4 SMYD2 SNAP47 SNRK SNX11 SNX12 SNX20 SNX29 SORD SP110 SPAG4 SPART SPIRE1 SRGAP2 SRRM1 SRRT SRSF6 SSBP4 SSH1 SSH3 ST14 ST6GALNAC6 ST7 ST7L STAP1 STARD3 STIL STK16 STMN1 STRADA STRN3 STX16 STX2 STXBP5 SUN1 SURF1 SUSD1 SUV39H2 SVIL SYCE2 SYNCRIP SYNE1 SYNE2 SYNJ2 TAB2 TACC3 TAF15 TAF1B TANGO2 TANK TARBP1 TARDBP TARS2 TAX1BP1 TBC1D19 TBC1D2B TBC1D31 TBCE TBCK TBL1XR1 TCF12 TCF25 TECR TENT4B TERF1 TEX9 TFB2M TFDP2 TFE3 THAP6 THAP7 THRAP3 TIA1 TIMM17B TIMM21 TIMM23 TIMM44 TLE1 TLK1 TLK2 TM7SF2 TMED1 TMEM134 TMEM14C TMEM161B TMEM234 TMEM259 TMEM38A TMEM40 TMEM41A TMEM50A TMEM50B TMEM80 TMEM87A TMPO TMTC4 TMUB2 TNFRSF18 TNFSF13 TNIP2 TNK2 TNPO2 TNRC6A TNS3 TOP1 TOPBP1 TPD52L2 TPK1 TPM1 TPM3 TPP1 TRA2A TRA2B TRAF3 TRAPPC12 TRAPPC13 TRIM3 TRIP12 TRMT11 TRMT13 TRMT2A TRMT2B TRNAU1AP TSEN2 TSPAN32 TSTD2 TTC13 TTC14 TTC21A TTC3 TTC39A TTL TTLL3 TUBD1 TUBE1 TUBGCP2 TUBGCP6 TXNDC11 TYK2 TYMS TYW5 U2AF1 UBA3 UBAC2 UBAP2L UBE2C UBE2I UBE2J2 UBE2K UBE2M UBE2Q2 UBE2W UBE3B UBL7 UBR2 UBXN1 UBXN2A UBXN4 UMAD1 UMPS UNC13A UPF2 UQCRH USB1 USP21 USP4 USP7 USPL1 VAC14 VEGFA VPS9D1 VRK1 WAPL WARS2 WDFY4 WDR62 WIPF1 WIZ WNK1 WSB1 XPNPEP3 XPO4 YTHDF2 YTHDF3 YY1 ZBTB48 ZC3H11A ZC3H14 ZCRB1 ZDHHC1 ZDHHC21 ZDHHC4 ZFAND1 ZFAND4 ZFAND6 ZFP1 ZFR2 ZKSCAN1 ZMYND11 ZMYND8 ZNF106 ZNG1A ZSCAN12 ZSCAN21

Column: advancesADV2021004571-suppl5.xlsx-PSIsigma_sig-Symbol_human
Caption: Click here for additional data file
Genes (215): ABI1 AGTPBP1 AMBRA1 ANKHD1-EIF4EBP3 ANKRD11 APC ARFGAP1 ARFIP1 ARHGAP1 ARHGAP9 ARHGEF11 ATF2 ATG16L2 B4GALT4 BAZ2B BBX BIN1 BIN3 BIVM C4orf33 C8G C8orf33 CAMTA1 CARF CARS1 CARS2 CCDC17 CCNC CCNL1 CDADC1 CDK11A CDK8 CENPA CEP164 CHD8 CHEK2 CHKA CLK4 CLN6 CRYZL1 CUEDC2 CYB561A3 DAP3 DDX17 DENND2D DHX57 DMAC2 DNAJC5 DPEP2 DPP7 DTNB DYNLT2B EHBP1 EHMT2 EIF4H ELP2 FAM149B1 FAM53A FBRSL1 FLAD1 FLCN GALNT11 GALNT7 GATAD2B GFOD2 GLB1L GNA13 GNAS GOLGA2 HABP4 HERC2 HINFP HMGA1 HMGXB4 HNRNPA2B1 HNRNPDL HNRNPH3 HTRA2 HUWE1 IL15RA IMMT KCTD17 KIAA2013 KMT2C KYAT1 LAT2 LPIN1 LRRC40 LRRC47 MAP3K11 MAPK8IP3 MBD1 MEFV METTL23 MGA MGAT5 MICAL1 MINDY1 MIOS MKI67 MLYCD MORC2 MOSPD3 MPRIP MTA1 MTMR14 MTMR2 MUTYH MYNN NCOA2 NDOR1 NDUFS1 NEK1 NFATC2IP NFKBIE NMT2 NOL11 NSUN3 NUDT6 ODF2 OMA1 PALM PARP6 PBRM1 PHC3 PHF1 PHF3 PHKB PI16 PIKFYVE PIP4K2A PLCB2 PLEKHA1 POT1 PPIG PREB PRKCSH PRPF40B PRPSAP2 PRR14L PRSS57 PSMD11 PTS PUM2 QSOX1 RAD52 RAP1GDS1 RELL2 RER1 REXO5 RFX1 RHOT1 RMND1 RNF111 RNF14 RNF214 RNPS1 RPAIN RPL7 RPUSD1 RREB1 RSBN1 RUSF1 SAPCD2 SCMH1 SEC24B SENP8 SETD5 SIMC1 SIN3A SKI SLC10A3 SLC29A1 SLC2A8 SNAP47 SNRK SNRNP70 SNX11 SPPL2B ST7L STX17 TAB2 TASP1 TBC1D19 TBCCD1 TBL1XR1 TCF25 TEDC1 TENT4B TGDS TIFAB TIMM21 TMEM39A TMEM80 TRIM39 TRIM65 TRMT13 TSGA10 TTC21A TTI1 TUBGCP6 TUT7 UBFD1 UBXN2A USP34 XRCC2 ZFYVE16 ZNF362 ZNF384 ZNF616 ZNF655 ZNF688 ZNF780B ZNF787 ZRSR2

Column: advancesADV2021004571-suppl5.xlsx-SRSF2mut_AML_TCGA-Gene_Symbol
Caption: Click here for additional data file
Genes (534): ABCA7 ABCB8 ABCD4 ABHD17A ABI1 ABI2 ABTB1 ACAD10 ACAP3 ACCS ADA ADNP ADPGK AGER AGO3 AKAP8 ALG13 ALKBH6 ANAPC16 ANKMY1 ANKRD13D ANKRD17 ANKRD36 ANKRD36C ANKRD49 ANO10 ANXA11 AP1G2 APBB3 APOL1 ARHGAP30 ARHGEF40 ARMC6 ARRB1 ARRB2 ARRDC1 ASCC1 ASPSCR1 ATAT1 ATF2 ATG13 ATG16L2 ATG9A ATP13A1 ATP5MF ATP9B ATXN2 ATXN3 AUP1 AURKB AZI2 B4GALT3 BAHCC1 BAZ1A BAZ2B BCOR BCS1L BDH1 BECN1 BOLA3 BRD8 BSDC1 C6orf89 CA2 CALM2 CARD8 CARD9 CASP8 CATSPERH CC2D1B CCDC142 CCDC57 CCM2 CDAN1 CDCA7 CDK5RAP2 CENPO CENPT CENPX CEP57 CERS5 CFAP119 CHCHD7 CHD3 CHD8 CHFR CHTOP CIITA CLEC16A CLK3 CMPK1 CNDP2 CNOT2 COA1 CREB3L4 CRELD1 CRYZ CRYZL1 CSNK1G3 CSPP1 CTNND1 CTNS CTSB CWC25 CWF19L1 CXorf38 D2HGDH DALRD3 DBNL DCAF6 DCAKD DCLRE1C DDI2 DDX20 DDX60L DELE1 DENND4B DEPDC5 DGLUCY DGUOK DHX30 DLG1 DMAC2 DMTF1 DNAAF2 DNAJB12 DNAJB14 DNAJC19 DNAJC5 DNASE1 DNASE1L1 DPAGT1 DPH3 DPH5 DPY19L4 DROSHA DTX2 DXO DYRK1B E4F1 EBP EED EFCAB14 EHBP1L1 EHMT1 EHMT2 ELMO1 ELMOD3 EMC1 EMG1 EMID1 ENTR1 EXOC3 EZH1 EZH2 FAHD2A FAM193B FAM219B FAM3A FASTKD4 FBXO33 FES FIP1L1 FKBP11 FLOT2 FNIP1 FOXJ3 FOXN3 FOXP1 FUZ FYN GABPB2 GALT GGA1 GGA3 GGCT GLMN GLYR1 GMIP GNAS GON4L GORASP1 GPBP1L1 GPCPD1 GPS1 GTF3C1 GTF3C5 GUSB HACL1 HACL2 HAUS5 HDAC10 HEXA HIRA HMGB1 HMGN1 HMGXB4 HNRNPH1 HNRNPM HNRNPU HPS1 HSF2 HUWE1 IDH3A IKBKB IKBKE IL18BP INSIG1 INTS14 INTS3 INTS6 INVS IRAK3 IRAK4 IRF1 IRF9 ITGB1BP1 ITPR1 IVNS1ABP JUP KANSL3 KARS1 KAT6B KDM4B KIAA0319L KIF2A KLC1 LARP1 LETMD1 LGALS8 LIG1 LILRA2 LRR1 LST1 LTB4R MACF1 MAD1L1 MAGOHB MAN2C1 MANBA MAP4K1 MAP4K4 MAPK8IP3 MAPKAPK2 MARK2 MARK3 MATCAP1 MBIP MCRIP1 MCRIP2 MCTP2 MED15 MED4 METTL17 METTL23 MGA MICAL1 MITD1 MKS1 MLYCD MOGS MON2 MORC2 MPI MPPE1 MPRIP MR1 MROH6 MRPL22 MRPL33 MS4A3 MS4A7 MSL3 MTA1 MTERF4 MTF2 MTMR14 MTO1 MTURN MVB12A MXD3 MYO15B NABP1 NADSYN1 NAGK NBEAL2 NCAPH NDE1 NDUFAF6 NFRKB NIPA2 NLRP1 NOC2L NOD1 NPEPPS NPRL2 NPRL3 NSD1 NSD2 NSRP1 NTAQ1 NUSAP1 OCIAD1 OFD1 OGFOD3 OGG1 OPA1 OSBPL3 OSBPL5 OSBPL7 OSBPL8 OSGEP P4HTM PABIR2 PACRGL PAPOLA PCNX1 PDE12 PDE3B PDK1 PGGHG PGPEP1 PGS1 PHC1 PHKA2 PHYKPL PIGG PIGO PIGQ PIP5K1C PITPNB PKP4 PLA2G12A PMPCB PNISR PNPO POLE2 PPAN PPHLN1 PPIA PPIL3 PPP1R37 PPRC1 PPT2 PRIMPOL PRMT2 PRPF3 PRPF38B PRPSAP2 PSMG4 PTCD3 PTGES3L-AARSD1 PTPN23 PUS1 PWWP2A QPCTL RAB44 RAD51AP1 RANBP3 RAPGEF1 RAPGEF2 RASSF4 RBIS RBPJ RCC1 RECQL5 REPS1 RER1 RFC5 RGS14 RGS19 RHBDF2 RHOT2 RIT1 RMDN1 RNF123 RNFT1 RNPS1 ROGDI RPL32 RPS24 RSAD1 RSRC2 RWDD4 SAMD9L SCAP SCARB1 SCLT1 SCMH1 SCRN2 SCYL1 SEC24B SEC31A SEC31B SEMA4D SETD5 SETDB2 SGSM2 SIDT2 SKIC2 SLC25A19 SLC25A29 SLC25A3 SLC30A5 SLC35B2 SLC35E2B SLC35H1 SLC38A2 SLC38A9 SLC39A11 SLFN11 SLMAP SMYD2 SNX14 SNX20 SNX27 SORL1 SPATA20 SPNS3 SPTAN1 SRPK2 SRR SRRD SRRM2 SRSF2 ST3GAL3 ST7 STAB1 STRADA STRAP STX10 STYXL1 SYNE3 TAPBPL TARBP1 TBC1D10C TBC1D17 TBC1D23 TBC1D5 TBC1D7 TBXAS1 TDP1 TEC TESMIN TEX30 TFAM TFEC TFRC THOC6 THTPA THUMPD2 TIA1 TINF2 TJAP1 TK2 TLK2 TMEM120B TMEM126A TMEM129 TMEM184C TMEM260 TNFRSF14 TNFSF12-TNFSF13 TNRC18 TOM1L2 TOP3B TPCN2 TPD52L2 TPM2 TRAFD1 TRIM11 TRIM26 TRMT2A TRMU TSEN2 TSPAN32 TSTD1 TTC9C TTLL3 TUBGCP4 TUT1 TUT4 TYMP UBA5 UBE3A UBP1 UBR1 UBXN11 UBXN2B UGGT1 UHRF2 UPF3A UPP1 USP33 USP36 USP37 USP9X UVSSA VEGFB VKORC1 VPS29 VPS33A VPS35L VPS52 VPS8 WDR33 WDR45 WDR73 WNK1 WRAP73 WSB1 XPO4 XPO7 YDJC YIPF4 YJU2B YTHDC2 ZBED5 ZC3H11A ZC3HC1 ZFAND5 ZFAND6 ZFP90 ZFYVE19 ZMAT5 ZMYND11 ZMYND8 ZNF207 ZNF266 ZNF276 ZNF317 ZNF516 ZNF740 ZNF76

Column: advancesADV2021004571-suppl5.xlsx-SRSF2mut_AML_Beat-Gene_Symbol
Caption: Click here for additional data file
Genes (1310): AAMP AARS2 ABCA7 ABCD4 ABHD11 ABHD14A-ACY1 ABHD14B ABHD17A ABHD3 ABHD8 ABI1 ABI2 ABTB1 ACACA ACAP3 ACSL1 ACSS1 ACSS2 ACTG1 ACTR10 ACTR6 ADAM28 ADCY7 ADGRG5 ADNP ADPGK AEBP2 AGO3 AGPAT5 AHCTF1 AHNAK AKAP11 AKAP9 AKIP1 AKR1C3 ALAS1 ALG11 ALG13 ALG2 ALKBH6 ALMS1 ALPK1 ANAPC16 ANAPC7 ANKFY1 ANKMY1 ANKRA2 ANKRD11 ANKRD13A ANKRD13D ANKRD17 ANPEP AP1G2 AP3S1 AP3S2 AP4B1 AP4M1 APAF1 APEH APEX1 APEX2 APH1B APLP2 APOBEC3G APOL1 APTX ARAP2 ARCN1 ARFGEF1 ARFIP1 ARFIP2 ARHGAP30 ARHGEF1 ARHGEF11 ARHGEF40 ARID1A ARID3A ARID5A ARL6IP4 ARMC1 ARMC6 ARMC7 ARMC8 ARMCX5-GPRASP2 ARMH1 ARRB1 ARRB2 ARRDC4 ARSD ASB8 ASF1B ASH2L ASPH ASXL2 ATE1 ATF2 ATF7IP2 ATG4D ATG7 ATG9A ATL2 ATOSA ATOSB ATP10D ATP11A ATP13A3 ATP2A2 ATP2C1 ATP5MF ATP6V0A1 ATP6V0B ATP8A1 ATP8B4 ATP9B ATRIP ATXN2 ATXN2L ATXN3 AUH AUP1 AVL9 B3GALNT2 B4GALT1 B4GALT4 BACC1 BAHCC1 BANK1 BANP BARD1 BAZ2B BCKDK BCL2L2 BCS1L BECN1 BEX4 BFAR BIN1 BIN3 BIRC6 BLTP1 BLTP3A BOLA3 BRAF BRD1 BRD8 BTD BTG3 BUD13 C1D C1orf162 C2CD3 C2CD5 C2orf42 C5orf24 C8orf76 CA5B CACNA2D4 CALHM2 CAP1 CAPN10 CAPN3 CAPN7 CARF CARS1 CASP2 CASP8 CC2D1B CCAR2 CCDC174 CCDC18 CCDC28B CCDC57 CCDC66 CCDC88B CCDC91 CCDC92 CCDC93 CCM2 CCNDBP1 CCNG1 CCNL2 CCT4 CCT5 CD300A CD83 CD84 CDAN1 CDC16 CDC26 CDCA7 CDK10 CDK12 CDK4 CDK5RAP1 CDK5RAP2 CDK5RAP3 CDKN2C CEACAM21 CEBPZOS CENATAC CENPO CEP104 CEP135 CEP164 CEP170 CEP192 CEP250 CEP295 CEP350 CEP43 CEP57 CFAP119 CHD1 CHD3 CHD4 CHD6 CHD8 CHTF18 CHTF8 CHTOP CIAO2A CIRBP CKLF CLCN6 CLDND1 CLEC2B CLEC7A CLIP1 CLIP2 CLK3 CLN3 CMC1 CMC2 CNDP2 CNN2 CNOT1 CNOT8 CNOT9 CNPY3 CNTRL CNTROB COA6 COASY COL18A1 COPA COPB2 COX10 COX20 CPNE1 CPT1B CREB1 CROCC CRYZ CRYZL1 CSAD CSGALNACT2 CSNK1D CSNK1G3 CSPP1 CTC1 CTCF CTDP1 CTNNB1 CTNND1 CTNS CTR9 CTSL CUL3 CUTC CWF19L1 CXorf38 CYB5R4 CYP51A1 D2HGDH DAGLB DALRD3 DAPK1 DBP DCAF11 DCAF17 DCAF8 DCLRE1B DCLRE1C DCUN1D2 DDHD1 DDI2 DDIT3 DDX21 DDX31 DDX3X DDX46 DDX59 DENND1A DENND4B DENND4C DESI2 DGCR8 DGLUCY DHRS12 DHRS4 DHRS4L2 DHX30 DIAPH2 DIP2A DLG1 DMAC2 DMTF1 DMXL2 DNAH1 DNAJB12 DNAJC13 DNAJC19 DNAJC25 DNASE1L1 DNM1L DOCK10 DONSON DOP1A DPAGT1 DPEP2 DPH2 DPH3 DPH5 DPY19L3 DPY19L4 DROSHA DTWD1 DTYMK DUS1L DUS4L DUSP22 DXO EAF1 EBPL EDEM2 EDRF1 EED EEIG1 EFCAB14 EGFL7 EGLN1 EHBP1 EHMT1 EHMT2 EIF2B5 EIF4E3 EIF4G3 EIF5 ELMO2 ELMOD3 EMB EME2 EML2 ENGASE ENTPD4 ENTREP3 EOGT EPB41L2 EPHB6 EPS15 ERBIN ERCC6L2 ERLIN1 ETFA ETFDH ETV6 EWSR1 EXOSC9 EZH2 FAM135A FAM149B1 FAM193B FAM219B FAM228B FAM3A FANCG FASTKD4 FBL FBXL4 FBXO21 FBXO22 FBXO42 FCAR FERRY3 FES FHIP2A FIP1L1 FKBP11 FLAD1 FLOT2 FLVCR1 FMNL1 FNBP4 FOXRED1 FURIN FUZ FXR2 FYN G3BP1 G6PD GABARAPL1 GALE GALK2 GALNS GALNT11 GALNT6 GALNT7 GALT GANC GAR1 GATD1 GBF1 GCH1 GCLM GCN1 GFM2 GGA3 GGCT GINM1 GK GK5 GKAP1 GLB1 GLCCI1 GLMN GLOD4 GLRX3 GLYR1 GMFG GMPR2 GNAS GNL2 GOLGA4 GOLT1B GON4L GORASP1 GORASP2 GPATCH1 GPATCH4 GPBP1 GPBP1L1 GPN3 GPR137 GPR137B GPR180 GRAMD1A GRINA GRK3 GSAP GSTM2 GTF3C1 GTF3C3 GTF3C5 GTPBP10 GZF1 HACD1 HACL1 HACL2 HAUS2 HBP1 HCFC1 HCFC2 HCK HDAC5 HDAC6 HDHD5 HEATR3 HECTD1 HECTD4 HERC1 HEXD HIPK1 HMBOX1 HMBS HMGCR HMGCS1 HMGXB3 HMGXB4 HNRNPA2B1 HNRNPH3 HNRNPR HSP90B1 HSPA9 HUWE1 HYCC2 IARS1 IFI27L1 IFNAR2 IFRD2 IFT38 IGF2BP2 IGF2R IKZF5 IL11RA IL15RA IL17RA IL2RG IL6R ILF3 IMMP1L INCENP INPP5A INPP5B INTS13 INTS14 INTS3 INTS6L INTS7 INTS8 IP6K2 IPO9 IQCE IRAK4 IRF5 IRF8 ITGA5 ITGAX ITGB1BP1 ITGB3BP ITM2C ITPRID2 IVNS1ABP JAK2 JMJD1C JMJD7-PLA2G4B JUP KANSL2 KARS1 KAT6B KCTD20 KCTD9 KDM2A KHDC4 KIAA0319L KIAA0753 KIF1B KIZ KLC1 KLF6 KLHL12 KLHL2 KLHL6 KMT2A KMT2D KPNA6 KRTCAP2 L3MBTL3 LARP1B LARP4 LATS1 LATS2 LCK LGALS8 LIG1 LMBR1 LMBR1L LNX2 LOXL3 LPAR2 LRPPRC LRR1 LRRC25 LRRC28 LRRK1 LSM1 LST1 LTAP1 LTB4R2 LTBP4 LTO1 LUC7L2 LUC7L3 LYL1 LZIC M6PR MACO1 MADD MAEA MAN2C1 MANBA MANBAL MAP3K10 MAP3K12 MAP3K4 MAP3K6 MAPK8 MAPK8IP3 MARCHF6 MAST3 MATCAP1 MBD4 MBIP MBTPS1 MCM8 MCTP1 MDC1 MDN1 ME2 MED13 MED15 MED6 MEGF6 MEGF8 MEMO1 METTL14 METTL17 METTL23 METTL3 MFF MFSD1 MGLL MGME1 MICAL1 MICALL2 MIF4GD MIGA2 MIOS MIS12 MKNK1 MLH1 MLST8 MLX MMAB MMS19 MOGS MOSPD1 MPC1 MPDU1 MPI MPV17 MRNIP MROH1 MRPL2 MRPL22 MRPL33 MRPS11 MRPS12 MRPS17 MRPS23 MRRF MS4A7 MSI2 MTA1 MTERF1 MTERF3 MTF2 MTHFSD MTMR14 MTMR3 MTO1 MTX2 MUC1 MVB12A MX1 MX2 MXD3 MYL6 MYNN MYO15B N4BP2L1 N4BP2L2 NAA16 NAA38 NABP1 NAGK NARF NAXD NBEAL2 NBPF14 NCAPD3 NCAPG2 NCBP1 NCF2 NCKAP5L NDE1 NDOR1 NDST1 NDUFA8 NDUFAF5 NDUFAF6 NDUFC1 NDUFV3 NEDD1 NEK4 NET1 NFATC1 NFE2 NFE2L1 NFKBID NFRKB NFS1 NGLY1 NLRC5 NLRP1 NLRP3 NLRX1 NMRK1 NNT NOC4L NOD1 NPIPA1 NPIPB4 NPL NPRL2 NPRL3 NR1D2 NR1H3 NRAS NSD1 NT5C2 NTMT1 NUB1 NUCB2 NUDT22 NUDT5 NUP153 NUP160 NUP50 NUP54 NXF1 OAZ1 ODF2L OFD1 OPA1 ORAI2 ORMDL1 OS9 OSBPL11 OSBPL2 OSGEP OTUD4 P2RX5 PABIR2 PABPC1L PACC1 PAM PAN3 PANK3 PANK4 PAPOLG PAQR3 PARG PARL PARP10 PARP14 PARP6 PBRM1 PCCA PCIF1 PCK2 PCM1 PCMTD2 PCNT PCNX4 PCYT2 PDCD10 PDCD4 PDE3B PDE6B PDK3 PDS5A PELI1 PEX3 PEX7 PFAS PFDN5 PGAP2 PGPEP1 PGS1 PHB2 PHF12 PHF20L1 PHIP PHKB PHYKPL PIGF PIGG PIGN PIGQ PIK3AP1 PIK3C2A PIK3IP1 PIK3R6 PIN1 PINX1 PITPNB PIWIL4 PKN2 PLA2G12A PLA2G15 PLA2G4B PLAGL1 PLD3 PLEC PLEKHG3 PLSCR1 PLXNC1 PLXND1 PM20D2 PMS2 PNISR POC5 POFUT2 POLB POLE2 POLG POLG2 POLK POLR1B POLR1H POLR3F POU2F1 PPIL3 PPM1A PPM1K PPOX PPP1R12A PPP1R12B PPP1R7 PPP2CA PPP2R5A PPP3CA PPP4R1 PPP4R2 PPP4R3B PPTC7 PQBP1 PRC1 PRG2 PRKAG1 PRKAR1A PRKCD PRMT2 PRP4K PRPF3 PRPF40A PRPSAP2 PRRC2B PRRC2C PRRG4 PSD4 PSMA4 PSMB9 PSMC6 PSMD13 PSMD4 PSMD5 PSME4 PTAR1 PTBP1 PTBP2 PTGES3L-AARSD1 PTPN7 PUM1 PWWP2A QKI QTGAL RAB10 RAB11FIP3 RAB29 RAB2B RAB44 RAB6A RABGAP1L RABGEF1 RACGAP1 RAD50 RAD51 RAD52 RALGAPA2 RALGDS RANBP10 RAPGEF2 RASA1 RBM10 RBM23 RBM42 RBM5 RBM6 RBMXL1 RBPJ RC3H2 RCBTB2 RCOR3 RCSD1 RDH11 RECQL4 RECQL5 RELT REPS1 REV3L RFC1 RFT1 RFX2 RGL4 RHBDD2 RHBDF2 RHOC RHOT2 RIMKLB RIPK1 RIPK3 RIPOR2 RIT1 RLIG1 RMDN1 RNASEH2B RNF123 RNF145 RNF146 RNF166 RNF167 RNF170 RNF19A RNF34 RNF4 RNF44 ROGDI RPAIN RPL13A RPL22 RPL28 RPL29 RPL41 RPP30 RPS14 RPS18 RPS2 RPS24 RPS6KA3 RPS6KB2 RRN3 RSAD1 RSRC2 RSRP1 RTCA RTEL1 RTN4 RUBCN RUFY1 RYK S100A13 SACM1L SANBR SAP130 SAT1 SBF2 SCAF8 SCAP SCARB1 SCLT1 SCO2 SCYL3 SDCCAG8 SEC16A SEC24B SEC31A SEC31B SECISBP2 SELENOO SEMA4D SENP1 SENP6 SERF2 SERINC3 SERPINB8 SESN1 SESN2 SETD3 SETD5 SETDB2 SFXN5 SH3BP5L SHLD1 SIGLEC10 SIGMAR1 SIK3 SIKE1 SIRT3 SIRT5 SKAP2 SKIC2 SLC11A1 SLC11A2 SLC12A6 SLC12A9 SLC15A4 SLC17A5 SLC20A1 SLC25A13 SLC25A14 SLC25A19 SLC25A25 SLC25A26 SLC25A29 SLC25A30 SLC27A3 SLC29A1 SLC30A5 SLC33A1 SLC35A3 SLC35B2 SLC35D1 SLC36A4 SLC39A13 SLC50A1 SLC67A2 SLC71A2 SLC8B1 SLC9D1 SLFN11 SLTM SMC1A SMC2 SMCHD1 SMG7 SMIM19 SMN2 SMOX SMTN SNRPA1 SNX11 SNX14 SNX19 SNX20 SOAT1 SOD2 SOS2 SP110 SP140L SP3 SPAG5 SPART SPATS2 SPG11 SPICE1 SPPL2A SPPL3 SPRING1 SPTAN1 SRBD1 SRCAP SRD5A1 SREK1 SRGAP2 SRP9 SRPK2 SRRD SRRM2 SRSF11 SRSF2 SRSF8 SSBP2 SSH1 SSR4 ST3GAL6 STAB1 STAT2 STAT6 STK16 STK38 STK38L STK40 STRADA STRAP STRIP1 STRN4 STX10 STX2 STYXL1 SUGP2 SUOX SUPV3L1 SYNE1 SYNE3 SZT2 TAF11 TAF15 TAF2 TAF6 TAMM41 TANGO2 TARBP1 TARS2 TASOR TBC1D14 TBC1D2B TBC1D7 TBCE TBP TCEAL8 TCF19 TCF3 TCF7L2 TCFL5 TCIRG1 TDRD7 TECPR1 TENT2 TENT4B TEP1 TESMIN TEX30 TFAM TFDP2 TFEC TFPT TFRC THAP6 THBS3 THOC6 THTPA THUMPD2 TINF2 TJP2 TKT TLN1 TMC6 TMC8 TMEM126B TMEM127 TMEM128 TMEM141 TMEM161B TMEM164 TMEM165 TMEM170A TMEM175 TMEM184C TMEM201 TMEM205 TMEM234 TMEM260 TMEM263 TMEM41A TMEM62 TMEM63A TMEM87B TMEM97 TMLHE TMUB2 TNFAIP2 TNFRSF14 TNFRSF1A TNFSF12-TNFSF13 TNPO1 TNRC18 TNRC6C TOP3B TOR1AIP1 TP53BP1 TP53I3 TPD52L2 TPM2 TPT1 TRA2A TRAF3IP3 TRAM1 TREX2 TRIM11 TRIM13 TRIM24 TRIM33 TRIM41 TRIM5 TRIO TRIP11 TRMT1 TRMT2A TRMT2B TRMU TRNAU1AP TRPM7 TRPV2 TSC1 TSEN15 TSPAN17 TSPAN32 TSPOAP1 TTBK2 TTF1 TTI2 TTLL5 TUBE1 TUT4 TXNDC11 TYMP U2AF1L4 UBA1 UBA5 UBA7 UBAC2 UBAP2L UBE2G1 UBE2K UBE3A UBE3B UBN2 UBP1 UBR2 UBR3 UBXN11 UGP2 UMPS UNC45A UPP1 URI1 USF1 USP12 USP21 USP24 USP28 USP30 USP4 USP42 USP9X USPL1 UTP4 VAPB VEGFB VEZT VMA12 VMP1 VPS13B VPS13D VPS26C VPS33B VPS39 VPS4B VPS8 VTI1A VTI1B WARS1 WASHC3 WASHC4 WDR11 WDR33 WDR37 WDR45 WDR49 WDR77 WDSUB1 WIPF1 WIPF2 WIPI2 WRAP73 WSB1 XAF1 XPC XPO4 XPO7 YBX1 YDJC YIF1A YIPF4 YJU2B YPEL5 ZBED11 ZBTB18 ZBTB43 ZC3H11A ZCCHC10 ZCRB1 ZDHHC3 ZDHHC6 ZFAND6 ZFYVE16 ZFYVE27 ZKSCAN5 ZMIZ1 ZMIZ2 ZMYM2 ZMYND19 ZMYND8 ZNF107 ZNF136 ZNF141 ZNF146 ZNF160 ZNF185 ZNF195 ZNF207 ZNF211 ZNF26 ZNF263 ZNF266 ZNF273 ZNF280D ZNF316 ZNF317 ZNF333 ZNF430 ZNF431 ZNF506 ZNF516 ZNF550 ZNF655 ZNF678 ZNF692 ZNF7 ZNF714 ZNF740 ZNF75D ZNF761 ZNF85 ZNF875 ZNG1A ZRANB2 ZSCAN2 ZXDC
